Paper: PMC10958906
Gene lists read by software from the paper's tables and supplementary files (Rummagene). Names were converted to human gene symbols, whatever the organism studied; row order is not kept.

Column: 12903_2024_4096_MOESM1_ESM.xlsx-Supplementary_Table_1-Unnamed_2
Genes (189): ABCB5, ACSBG2, ACTB, ACTBL2, ACTG1, AHNAK, ALB, AMY1A, ANXA1, ANXA6, ARHGDIB, ARHGEF28, ATP6V1E2, AZGP1, BOD1L1, BPIFA2, BPIFB1, BPIFB2, BRCA2, BRDT, BTBD16, BTBD8, BTRC, C6, C8B, CA6, CACNA1I, CALML5, CASR, CCDC191, CDK5RAP2, CEP192, CHD3, CHIA, CIBAR2, CLCN4, CLU, COL12A1, COL1A1, CSN1S1, CSN3, CST1, CST2, CST4, CSTA, CYTH4, DCHS1, DLEC1, DMBT1, DMKN, DNAH11, DOCK5, DPY19L4, DTX3L, ELANE, EPB42, EPS8L1, ESRP2, ESRRA, FAAP100, FAM186A, FAT1, FCGBP, FGF12, FKBP4, FRS3, GAPDH, GHITM, GLI2, GLIPR1L1, GMCL1, GPC5, GPI, GSTA1, GSTM2, H4C1, HBB, HECTD1, HP, HSF5, HSPA8, HTN1, IFIT3, IFNA1, IFNA8, IL12RB1, IL17RA, IL18RAP, IL1RAP, IL36RN, INVS, IPO4, IRF6, IVL, JMJD1C, KAT2B, KCNQ1, KRT1, KRT10, KRT13, KRT2, KRT3, KRT4, KRT5, KRT78, KRT79, LCN1, LCP1, LMNTD2, LPO, LYZ, MACROH2A1, MAP3K15, MPO, MSTO1, MTSS1, MUC16, MUC19, MUC5AC, MUC7, MYBL2, NCKAP5, NCOR2, NHS, NHSL1, NKX6-1, NQO1, OMP, OR10T2, OR2M5, OR5AP2, OR5B12, OTOL1, P2RY1, PARP12, PARP14, PGD, PHACTR4, PHLPP1, PIGR, PIP, PLCL2, PLEKHA5, PNP, PPRC1, PRR12, PSME4, PTPN1, RAD17, RALGAPA1, RMND1, S100A12, S100A8, S100A9, S1PR3, SCGB2A2, SCN2A, SEMA3C, SEMA4B, SENP7, SIRT1, SLC29A4, SLC47A2, SMG1, TALDO1, TENM4, TERF2IP, TFF3, TGFB1, TIGD4, TKFC, TKT, TLR4, TNRC18, TPM1, TRPM5, TRRAP, TXN, UBD, ULK2, UPP1, VIM, VSX1, WBP2, WFDC2, YWHAB, ZNF451, ZNF532, ZNF699

Column: 12903_2024_4096_MOESM1_ESM.xlsx-Supplementary_Table_18-Unnamed_4
Genes (69): ACTB, ACTBL2, ACTG1, ALB, AMY1A, AZGP1, BPIFA2, BPIFB1, BPIFB2, C6, CALML5, CDK5RAP2, CHD3, CLU, COL1A1, CSN1S1, CSN3, CST1, CST2, CST4, CSTA, DCHS1, DMBT1, DMKN, DOCK5, EPS8L1, FCGBP, FGF12, GAPDH, GSTA1, GSTM2, HBB, HTN1, IFIT3, IFNA1, IFNA8, IL12RB1, IL18RAP, IL1RAP, IL36RN, IPO4, IVL, KCNQ1, KRT1, KRT10, KRT2, KRT3, KRT79, LCN1, LPO, LYZ, MTSS1, MUC16, MUC19, MUC5AC, MUC7, OMP, OTOL1, PIGR, PIP, SCGB2A2, SCN2A, SIRT1, SLC29A4, SMG1, TFF3, TKFC, UBD, WFDC2

Column: 12903_2024_4096_MOESM1_ESM.xlsx-Supplementary_Table_19-Unnamed_4
Genes (5): AZGP1, C8B, HSPA8, PHLPP1, PLEKHA5

Column: 12903_2024_4096_MOESM1_ESM.xlsx-Supplementary_Table_20-Unnamed_4
Genes (38): AHNAK, ANXA1, ANXA6, ARHGDIB, CDK5RAP2, CEP192, COL12A1, ELANE, FAT1, GPI, H4C1, HP, KAT2B, KRT10, KRT13, KRT4, KRT5, KRT78, LCP1, LYZ, MACROH2A1, MPO, PGD, PNP, PPRC1, RAD17, S100A12, S100A8, S100A9, SENP7, TALDO1, TKT, TLR4, TPM1, TXN, UPP1, VIM, YWHAB

Column: 12903_2024_4096_MOESM1_ESM.xlsx-Supplementary_Table_21-Unnamed_4
Genes (29): ACSBG2, BRCA2, BTRC, CEP192, COL12A1, CYTH4, DNAH11, DTX3L, EPB42, ESRRA, FAT1, GLI2, INVS, JMJD1C, KAT2B, LMNTD2, MYBL2, PARP12, PPRC1, PRR12, PSME4, RAD17, SEMA3C, SENP7, TERF2IP, TIGD4, TLR4, TNRC18, TRRAP
